Paper: PMC8943339
Gene lists read by software from the paper's tables and supplementary files (Rummagene). Names were converted to human gene symbols, whatever the organism studied; row order is not kept.

Column: mmc1.xlsx-S1-Sample
Caption: Multimedia component 1
Genes (14): BBS9, C12orf57, C2, C3, C4A, C5, C6, C7, C9, NUCLEOLIN, PLAC8, POLR3H, SUPT20H, TBL1XR1
